Source: Rummagene, which extracts columns of genes from supplementary tables. Genes are given as human symbols even where the study used another organism, and not in the table's order.

Genes (102): ANPEP, H1-0, CAV1, CD81, H1-5, TNC, RPL8, MYO1D, CRYAB, FLYWCH1, MOG, DGKG, HP1BP3, SYNPR, CALB2, INA, TMEM35A, BCAS1, RPL34, GLO1, TIMM9, TAGLN, PLP1, RPL7A, NCS1, PPIH, LY6H, SPEG, MAG, S100B, RPL4, SRPRA, SLC22A23, RPL6, RFTN1, RPL24, HPCA, MOBP, PARVA, FGA, ATP1B3, ALAD, SIRT2, WFS1, VIM, GNG13, SH3BP1, CD82, IQGAP2, RPL19, INTS3, SDC2, H1-4, FLNA, NTRK3, RPL18, AQP4, RPL14, CPNE7, BRK1, NCK2, CALB1, ATP6AP2, RPL35, APOA1, CD9, VARS2, H3-5, CELF2, NPTX2, ALDH1A1, CRIP1, VAT1L, PDE11A, NNT, ANXA5, H1-1, ANXA2, AHNAK, MICOS10, GFAP, SIPA1L3, CD38, H4C1, CCN3, MTPN, CNP, FGG, H1-2, UCHL3, TANC1, NEFL, MPST, LRRTM1, ELOB, COX7A2L, AK5, RPL13, CRYM, CLDN11, PSD3, NSMF
Column: Table_1.xlsx-A_Comp1_Females-SYMBOL
Caption: female Foxp2+/– mutants to female control, we observed 107 differentially expressed proteins (Figure 9A, **Supplementary Table 1**)  List of differentially expressed proteins in the MeA of Foxp2+/– female and male mice. Differentially expressed proteins are listed from the three comparisons: Foxp2+/– female vs. ctr female (mtF/ctrF), Foxp2+/– male vs. ctr male (mtM/ctrM), Foxp2+/– female vs. Foxp2+/– male (mtF/mtM). The total number of differentially expressed proteins for each of the three comparisons was respectively: 107 proteins (54 downregulated, 53 upregulated); 97 proteins (57 downregulated, 40 upregulated), and 107 proteins (64 downregulated, 43 upregulated)  Click here for additional data file

Genes (90): DUT, TAGLN, THSD7A, SH3BP1, CRYAB, PLP1, PSD3, NEFL, MOG, CLIC6, LRRC7, ME3, H2AC4, ATP6V0C, ITPKA, ARPP21, ADCY8, APOOL, CDS1, RAB3B, WIPF3, ERMN, INA, SIRT2, ENPP6, ANKRD50, CD81, ALDH1A1, TMCC1, SHISA6, CHN2, TMOD1, CDKL5, CRYM, NEFH, ALDH3B1, BCAS1, CNP, NECAB1, LAMP5, NFIB, SEPTIN4, TRHR, RNF121, CRIP1, CACNA2D2, CCSAP, TACO1, NRIP2, AIFM1, RILPL1, VAT1L, SDC2, COL4A2, TPPP3, AP2A2, SLC44A1, AKAP5, WASF2, CD9, IGSF5, MYO1D, CLDN11, COX7A2L, CNBP, GLTP, MOBP, SDHD, SV2C, FAM177A1, EHD2, MINDY2, PLLP, IGF1R, CHCHD4, FHL2, TIAM2, LGI3, CD82, MAG, HAP1, MYL9, SCN3B, TBC1D17, RPL22, CRACDL, RHOG, NUDT5, TSPAN2, LRRC4C
Column: Table_1.xlsx-B_Comp2_Males-SYMBOL

Genes (102): SNCB, DGKG, ECEL1, CIAPIN1, CD99L2, ANXA2, LDHB, IQGAP2, HPCA, FGF12, DNM1, ANAPC5, NUDT5, RGS6, VIM, CSTB, WFS1, CRYM, HP1BP3, RBP1, PTGDS, INTS3, LGALS1, PDE11A, GNG13, TNS1, SPEG, MTPN, MBP, RPL13, STARD10, TPBG, MDH1, SEC24A, PAG1, RPL7, MICOS10, NSMF, RPL24, RFTN1, H1-2, MT3, ANPEP, MTAP, ANXA5, DCTN5, ATP6AP2, ELOB, H1-5, CPNE7, SCRIB, GLO1, H1-4, RPL14, ALDH1A1, NUDT3, H1-0, MIGA1, UQCRH, VWA5B1, TCEAL3, RAB3B, GSTM1, RPL7A, RICTOR, RPL4, H3-5, CLTA, NPTX2, ME3, RPL19, RPL18, WDFY1, TANC1, TBC1D17, PPP1R3F, H4C1, H1-1, DNAJC2, CALU, CALB2, COL4A2, RPL35, KSR1, RPL6, RPL8, UCHL1, CCN3, SELENOW, ALB, TMEM126A, CC2D1B, TUBAL3, NOL3, IDE, PPP3R1, PRDX6, RPL34, NTRK3, CPNE2, TOMM7, VARS2
Column: Table_1.xlsx-C_Comp3_Females_vs_Males-SYMBOL2

Genes (17): FLNA, GLO1, GSTM1, NTRK3, BCAS1, CD38, SRPRA, FGA, LRRC4C, PSD3, SDC2, DNM1, GFAP, NFIB, CD99L2, ERMN, CDKL5
Column: fnbeh-15-706079.nxml--Symbol
Caption: whether there were protein changes in the expression of known DA pathway/DA regulated proteins (**Table 3**)  Detailed information on the biological function of the 15 ASD and three dopamine related proteins differentially expressed in the MeABCAS1CD38CD99L2CDKL5ERMNFGAGLO1GSTM1LRRC4CNFIBNTRK3PSD3SDC2SRPRGFAPDNM1FLNA

Paper: PMC8374433
